Paper: PMC12684300
Gene lists read by software from the paper's tables and supplementary files (Rummagene). Names were converted to human gene symbols, whatever the organism studied; row order is not kept.

Column: ANIE-64-e202505263-s001.pdf-0-S6
Genes (12): RPS29, RPS26, RPS16, RPS17, RPS21, RPS19, RPS13, FAU, RPS15, RPS27, RPS28, RPS18
